Paper: PMC8443744
Source: Rummagene, which extracts columns of genes from supplementary tables. Genes are given as human symbols even where the study used another organism, and not in the table's order.

Column: 41467_2021_25459_MOESM4_ESM.xlsx-DMSO_summary-Unnamed_8; 41467_2021_25459_MOESM4_ESM.xlsx-CPT10min_summary-Unnamed_8
Caption: using small interfering RNA (siRNA) pools in two different conditions: unchallenged and CPT-treated (Fig. **1**)  Supplementary Data 1
Genes (33): CYLD FBXO7 FBXO8 JOSD2 OTUB1 OTUB2 OTUD1 OTUD5 OTUD6B PSMD14 SENP2 STAMBPL1 UBTD1 UCHL1 UCHL5 USP11 USP12 USP13 USP15 USP2 USP20 USP21 USP22 USP25 USP3 USP30 USP31 USP32 USP34 USP39 USP4 USP40 USP43

Column: 41467_2021_25459_MOESM4_ESM.xlsx-DMSO_summary-Unnamed_17; 41467_2021_25459_MOESM4_ESM.xlsx-CPT10min_summary-Unnamed_17
Caption: using small interfering RNA (siRNA) pools in two different conditions: unchallenged and CPT-treated (Fig. **1**)  Supplementary Data 1
Genes (23): OTUD7B PAN2 TNFAIP3 USP16 USP26 USP35 USP44 USP47 USP48 USP49 USP5 USP50 USP51 USP53 USP54 USP6 USP7 USP8 USP9X USP9Y VCPIP1 YOD1 ZRANB1
